Source: Rummagene, which extracts columns of genes from supplementary tables. Genes are given as human symbols even where the study used another organism, and not in the table's order.

Genes (10): RELA TNF HSP90AA1 MAPK3 EP300 SRC NFKB1 JUN AKT1 MAPK1
Column: main.nxml--Hub_protein
Caption: of apigenin against COVID-19 and HIV, including MAPK1, MAPK3, RELA, AKT1 and EP300. Additionally, **Table 4**  Hub proteins identified from protein-protein interaction network analysis and provided information on topological characteristics of most 10 hub proteinsSRCNFKB1TNFAKT1MAPK1JUNEP300HSP90AA1MAPK3RELA

Paper: PMC9911982
